Paper: PMC9184684
Gene lists read by software from the paper's tables and supplementary files (Rummagene). Names were converted to human gene symbols, whatever the organism studied; row order is not kept.

Column: Table2.docx-1-Genes
Caption: Click here for additional data file
Genes (5): ACSM2B ACTA1 CKM MB YWHAG
